Paper: PMC11436999
Source: Rummagene, which extracts columns of genes from supplementary tables. Genes are given as human symbols even where the study used another organism, and not in the table's order.

Column: 41420_2024_Article_2188.nxml-Table_2-Gene
Genes (5): ATR, PARP1, CHEK1, CHEK2, ATM
